Paper: PMC9729763
Gene lists read by software from the paper's tables and supplementary files (Rummagene). Names were converted to human gene symbols, whatever the organism studied; row order is not kept.

Column: fonc-12-1043254.nxml--Pathway
Caption: 12–14. A summary of the pathways and their associated gene mutations is provided in **Table 1**  Major aberrant pathways and associated emerging systemic therapies for advanced MF/SSPLCG1PKCθ inhibitorJAK1-3ATMTET2CDKN2ATNFRSF1BCCR4NF1VAV1PRKCB
Genes (25): ARHGEF3 BCOR BRAF CARD11 CARMIL2 CD274 CD28 CREBBP CSNK1A1 CTCF DNMT3A IRF4 MAPK1 NCOR1 NFKB2 PDCD1LG2 POT1 PRKCB PTPRN2 RHOA SETDB2 SMARCB1 TNFAIP3 TP53 TRRAP

Column: fonc-12-1043254.nxml--Gene
Genes (9): ATM CCR4 CDKN2A NF1 PLCG1 PRKCB TET2 TNFRSF1B VAV1
